Paper: PMC9932463
Source: Rummagene, which extracts columns of genes from supplementary tables. Genes are given as human symbols even where the study used another organism, and not in the table's order.

Column: main.nxml--Gene
Caption: genes were determined. The list of primers used for this study is shown in **Table 1**  Primer list for q-RT PCRHBG1HBG2CD11bCEBPAGATA1GATA2GATA3HK3KLF5KRASMYBZFPM1p21p16BAKBOKGAPDH
Genes (15): BAK1, BOK, CEBPA, GAPDH, GATA1, GATA2, GATA3, HBG1, HBG2, HK3, KLF5, KRAS, MYB, TCEAL1, ZFPM1
